Paper: PMC10355042 (part 1 of 2)
Source: Rummagene, which extracts columns of genes from supplementary tables. Genes are given as human symbols even where the study used another organism, and not in the table's order.

Column: 13024_2023_638_MOESM1_ESM.xlsx-8_Cell_Type_Marker_List-SUPPLEMENTAL_TABLE_8_CELL_TYPE_MARKER_LIST
Caption: for assigning diagnosis are provided in the National Alzheimer Coordination Center coding guidelines, form D**1**  Additional file 1: Supplemental Table 1. Cohort characteristics (Aβ42 levels that reached saturation (1700 pg / mL) were excluded from calculations and analysis). Supplemental Table 2. TMT batch arrangement. Supplemental Table 3. TMT output before adjustments. Supplemental Table 4. Post-regression protein table. Supplemental Table 5. TMT MS anova table. Supplemental Table 6. WGCNA KME table. Supplemental Table 7. Module go terms and P-values. Supplemental Table 8. Cell type marker list. Supplemental Table 9. SRM PEPTIDE coefficients of variation. Supplemental Table 10. SRM ratio abundances pre-regression. Supplemental Table 11. SRM ratio abundances post-regression. Supplemental Table 12. Correlation values between SRM AND TMT-MS. Supplemental Table 13. SRM culled list. Supplemental Table 14. SRM anova table. Supplemental Table 15. ROC-AUC analysis table
Genes (1113): ETFA RASL11A SLC22A12 RFTN2 SERHL2 FGD6 OLFML2A LGALS4 ZMYND10 GNAO1 ECHDC3 MED12 MAGT1 IL15RA RBM46 ARHGAP5 AASS APOE KALRN ADAMTS3 ELMO3 FGFR2 TTC9 MARCHF2 SREK1 TRPS1 AGPAT3 PPP1R1A ZNF839 SH3PXD2B NADK2 MGST1 SOAT1 CCN1 FAM181B CDC42EP1 NOTCH3 CTNNBIP1 ALPK1 RAVER2 ACOT11 AP4E1 SON DPY19L3 CA8 KRTAP7-1 ACSL6 EHBP1 RASA2 LGI4 TIMP3 TANK TSGA10 PLXNB1 CAPN11 GLI2 CASKIN1 PTPRF LENEP SPATA18 TMEM200C PMM1 CYBRD1 VPS13D TTYH3 C3orf52 TNNI3 SFRP1 PAPSS2 PNISR TECTB ZSCAN12 SYBU FUT9 ZNF780A ZNF2 RGMA FMO1 TFAP2C CD38 ANKRD16 GSTM5 EEA1 ALDH5A1 CDK5RAP2 NVL GSTK1 ARID4A ZFC3H1 SOX9 FGF1 MKS1 NDE1 KLHL25 SLC1A2 CSPP1 AGL HIF3A CTBP2 UPF3B BDH2 PDPN GPATCH2 ADAMTS5 VGLL2 TRIP11 EDIL3 ECHDC2 DDO SAR1B ZSCAN20 RANBP3L ADAMTS19 CFAP184 GLI3 ZHX3 NEK8 GPR37L1 GAREM1 TPMT DBI FGFBP3 XKRX FAM135A ADD3 HERC6 NPAS3 DDHD1 CTH PREX1 DAAM2 GPR3 LRP4 SMPD2 ZBTB41 PDE3A NHSL1 UGT1A6 HS3ST3B1 CHD9 SOX2 HYAL1 MASP2 GLUD1 OPTC EIF4G3 PPP2R2B ETFDH PTPN13 GSTM3 MTERF4 MEGF10 GABBR2 PDE9A GCNT4 BBOX1 CCDC88C GSTZ1 TENM3 HEY2 RASGRP1 IMPG2 HAPLN1 SKIC3 MED12L CHST1 EEPD1 IRS2 NRXN1 MAP7D3 PDZRN3 FRAS1 PTPRA IYD PYGB F3 BDNF LARGE2 STT3B PACSIN3 TRIB2 PTPRZ1 SPARCL1 TESMIN EVC TTC21A CFAP43 GPR19 RSPH9 MPC1 CCDC80 SPIRE1 PRPF39 CPE DMP1 ALS2CL UCP3 PM20D1 GPX8 HIGD1A CROT PXMP4 MYOM3 DGKB SLC14A1 PC PLSCR1 PRDX6 INO80D CRB2 APPL2 TEAD1 CA5B PRP4K LGALSL WIPI1 RAB30 CELSR1 IL33 PFKM B4GAT1 HOGA1 SMYD1 BTBD17 MMAB ABHD3 DAGLA MYLK2 SPRY2 NDRG2 CNN1 ZRANB3 ECH1 DNALI1 GRIN2C TTPA SEC14L2 NUDT2 ZNF267 FAT1 FGD4 RASL11B DCTN1 NACC2 MAPK4 SIGMAR1 ADCYAP1R1 SLC25A42 TNNT3 EPHB3 NPFF WDR19 TAGLN FAM120C PDP2 ZNF280C CAPS2 CNTD1 COX6B1 ERBIN SLC44A3 UPP1 CIMAP1A TTYH1 RTN3 NXPE4 FHL1 SLC2A4 CYP4F12 GAS1 BDKRB2 SCP2 DPF3 FAM76B ITM2C AGRN PAX6 ARHGAP32 IMPA2 GJB6 SMDT1 KIF18A LINGO1 KANK2 CTDSPL CLDN10 TACO1 PEAK1 NR2F1 LCAT CMTR2 BOLA3 OTX1 MIER3 CHD2 MAP2 CKAP5 BAALC GPR63 VAV3 DRP2 ZFAND4 FNDC5 C2CD4B ALDH6A1 SENP1 TRAK1 TRAF3 TTLL4 THBS4 CFAP100 H3C4 NR2E1 DZIP1L LTBP1 BOC SLC13A3 CLDN20 WDR5B PLCB3 CORO2B NCAN C4A CLYBL NAT8 FARS2 AMOT SNED1 SLC30A10 HHIPL1 LATS1 TCTN3 CATSPER2 DHTKD1 ARL9 KIRREL2 EFNA4 BCAN SLC15A2 ZNF142 ZNF665 LCLAT1 CYP1B1 PSPH SLC25A21 HES5 MORC3 HADH CFAP52 RBM20 DTNA AMT DYNC2H1 SCTR RDH5 PHKB SLC20A2 BCKDHA CHST2 PABPC4L RAPGEF3 MID1IP1 PEX2 SLC39A14 NIPAL1 P4HA3 SYT11 TIMM21 GRHL1 PTP4A1 ATP2B4 SLC25A34 CASP8AP2 AHCYL1 DCLK2 OXNAD1 ABCD2 TTC14 RETSAT ROR2 PLCH1 HSPA2 GPM6B GYS1 NME7 ROMO1 MYH6 ALDOC TULP3 SLC13A1 KIF24 FOSB GPC6 TTLL8 SRSF11 TRPM3 GADD45G SLC41A1 FGFR3 MSI2 LENG9 LIPG CHD6 POU3F2 BMAL2 SLC39A12 RARRES1 SLC22A4 CCDC90B SLC7A10 PRSS35 DHX32 DNAI1 OLFML1 BCL2L15 SPATA17 HTRA1 PLS1 ODF2L COPRS ZBTB37 PDLIM5 MAP4 SH3BGRL2 RB1 SALL3 PXMP2 ABR NTSR2 DEUP1 DLGAP1 DDT OSR2 CRTC3 CDC42EP4 HADHA GLIS3 SIX5 RGS22 TOM1L2 PTN CMBL ID4 PKP2 EGFR ARHGEF33 NPAS2 IGDCC4 IKBIP SASH1 THOC1 PDZD11 ACADL KCTD5 ECHDC1 DAG1 ITGA2 SNTB1 MYH11 GPR156 PALS1 NUDT7 ACSS1 TGFB2 UQCRHL JAK1 ACADSB MTM1 ABHD4 LRRC52 FAM216B GPM6A SLC13A5 CAP2 DHCR7 CECR2 TNFRSF19 NUP93 RHCG CCDC157 ARHGAP42 CNTFR LDOC1 CWF19L2 SLC25A18 LIPT1 KYAT3 UBE2F FAM117A PBXIP1 OAT SQLE KCNN3 SMIM8 KCNC4 NQO1 CHRDL1 HECTD2 INCA1 ASXL2 SLC10A1 DLK1 ALPL TEKT5 ZNF546 PTDSS2 KBTBD11 DYNLRB2 CCDC121 MICAL1 VEGFD IFT140 AIFM3 MCRIP2 IDI1 PHYHIPL PTAR1 PRODH MBOAT2 SLC1A3 CSGALNACT1 S1PR1 FXYD1 LYRM4 ITIH3 BCL2L12 PLPP3 GUCY1A1 PRDM16 SORCS2 KCNE5 TMEM218 DCLK1 PAQR7 CCDC60 LPIN3 LOXL1 AMIGO3 FBXO2 NRCAM TMEM176B ANKRD40 TM7SF2 NRARP SARDH CDK11A RHOQ NSDHL CSDC2 PRRX2 MDM4 CAT BMAL1 HACD2 MCC CREB3L4 FADS2 SUCLG2 BTD FRMPD1 CCNO SPAG8 NAPRT BMS1 MMP14 PDGFRB TNFAIP8 ADRA2A GASK1A HEPACAM NOTCH2 PTCH1 ENTPD2 FMO4 AQP4 ENKUR AGFG2 PCSK9 PARP12 CCDC3 ATAD2B ZNF112 AK4 KDM5D FABP7 TMC7 VCAM1 CCNA1 AQP9 AMER2 CFAP418 PYROXD1 ADHFE1 ATP13A4 PTGDR2 L3MBTL3 P2RX6 ARRDC3 DYNC2I1 HACL1 PCDH10 MDN1 IL6ST SYNPO2 CUL7 HDHD5 C5orf15 CFAP263 TET2 DIO2 OR2H2 SACK1B ACYP2 HMGCR PKDREJ GPAM NTMT2 ADAMTS6 PPP1R3C NCKAP5 MFAP3L AK7 BMPR1B GOLGB1 CNN3 CAPNS1 IVD LGALS12 CLK2 NPHS1 ABCB9 GABRA4 SPAG1 GPR179 SLC20A1 P4HA2 WASF3 ACVR1C TSPAN7 FREM2 IGSF1 AGBL2 ITPKB ATXN7 BCL2 ATL2 EGFL6 GREB1 GJA1 VEZT CEP43 PRKD1 CBX5 HS3ST3A1 TRPM7 PAX4 ALDH7A1 AMPD2 RIIAD1 SYNE1 HGF SYNM SLC38A3 IGFBP2 AKT2 CHSY1 SLC12A4 PARD3B TYW2 NPHP3 MYORG FLNC FAM181A DDIT4L PHKA1 ACTR3B GAREM2 ERBB2 SLC2A10 ITGA7 AGPAT5 MRAS NCAM1 VEPH1 GALNT4 TST CPT2 GFAP BTAF1 SPAG9 LRRK2 TEKT1 WDR35 NHERF1 ALPK3 NMB FGA SMG1 MPDZ PTPMT1 KIF1C CBLB PALLD OXA1L SLC14A2 ALDH1L1 NR1D1 RGS7 SPTAN1 SUOX PDK4 LIMCH1 GABRB1 SPATA3 ARAP2 ST6GALNAC5 GRK3 KIF1B NEXN PAQR6 FJX1 CFAP44 POMT1 DECR1 PPP1R12A DDR2 EZR DOCK1 ABCD3 ITGA6 TXNRD3 SLC26A6 ANXA9 JAM2 RSPH1 PARP3 TMEM229A PHF21B CD247 RNF24 POLR3G SORBS1 EVC2 NR3C2 FZD2 MAST4 VIT ARHGEF18 CBR3 RMND1 EMP2 STON2 NGEF PRRC2C PAQR8 ABCC12 MYRIP NPS RFX4 GABBR1 CCDC18 PTX3 PLXNC1 MYO19 SMO PER3 CBS POU3F4 NFXL1 HMGN1 WSB1 LRIG1 HSD11B1 DNAI4 FGFR1 MED7 RORB BHLHE40 LENG8 ALDH1A1 CEP350 PPP1R3G NAA16 NUDT12 AHCYL2 FOS GRM5 CCP110 PKD2 CPT1A ACSBG1 SCARA3 CRYM TTC12 CTNND2 SLC6A1 LRRC38 ASPG PRPF38B LRTM2 SPATA22 MSMO1 ARHGAP21 ATP1A2 THEM4 NUDT19 JADE1 BCAR3 MTERF1 PDE1B FAM184A PDYN IGF2BP3 LIX1 ATP1B2 PCDHGC5 MYO6 DDB2 PTCH2 RNF215 COX10 ZNF449 SLITRK2 OVOL1 ADCY2 SLC6A11 A2M PDGFC TEKT4 DHRS4 ARHGEF26 MTHFD1 MTX3 CCND2 MAOB THBS1 SFRP5 EDNRB CWC22 MGA AXIN2 FGF2 SFXN5 TOM1L1 IL18 GRM3 FICD LIMD1 MARS2 NOTCH1 NR4A1 ACADVL SLC4A4 GSG1L ARNT2 ACAD11 TLCD5 LPP SLC26A5 OPLAH ALMS1 LIFR TAF1 ITSN1 RIDA PON2 INTU GLB1L TTC21B NWD1 ZBTB25 GRAMD4 PPP1R3D VWA8 SLC27A1 FAM13C CYP7B1 EHHADH TJP2 CLCC1 VCL PPP2R5A CYP4F8 TLCD1 ACAA2 COL4A5 ACKR4 PLA2G7 DLG5 NR4A2 MLC1 PPWD1 GLI1 LRRC8A KLF15 EXD1 CAPSL ACSS2 H3C11 DBX2 MCEE SYCP2 ETAA1 NTRK3 TMEM86B CA2 AFF1 MFGE8 IQCK SFXN1 TPBG RHBDF1 ALDH4A1 IFT122 TMEM161B KIDINS220 TSKU SMC5 PAMR1 ELOVL5 IL17RD PDSS1 INSIG1 SORL1 IQUB EVI5 SP5 THOC2 VNN1 ZFYVE16 SEMA6D LHFPL6 SYPL2 DNAI3 WWC1 PARVA FOXR2 SOX21 PLAGL1 SLC7A2 KCNJ10 VPS13C LONRF3 DMD ZNF507 RSAD1 AOX1 FDFT1 RCN2 PLD2 CPM PHGDH TSC22D4 GPRC5D TNC KCTD14 TRIL POU2F1 TOB1 SRSF10 L3HYPDH ABAT MMD2 ATR YAP1 DENND4C LRRC23 SNCAIP GCSH SLC1A4 EPB41L5 PHKG1 MAMDC4 VEGFA CARMIL1 KLF4 PPIL6 SMC4 NLRX1 RBPMS2 CA3 CAPZB FABP5 CLEC16A STK36 ARHGEF12 LGR4 NR4A3 PRKDC ZDHHC21 ELMO2 ASTE1 GPC4 AGT HACD3 IGFBP5 ACADM ZNF879 SEPTIN9 CFAP65 ZHX2 IMMT EGF RAB34 TMEM259 GDPD2 PPFIA1 MYH14 FKBP9 FMN2 MYO10 PIKFYVE PLEC CCDC138 CIDEB ADGRB3 GABRG1 PPARA SLC7A11 PLOD2 BLTP2 GPT PRXL2A STK38L TBCE DRC10 MSX2 ADGRG1 LAMA2 LGR6 RBM26 STK17B NDP EPHX2 TEX9 P3H1 ACOX1 GABPB2 FOXRED1 CLU LCA5 GULP1 PLCD4 ECI2 ZNF799 LXN BAG3 CAMK2G AXL MAMDC2 MMUT FAM168A ADORA2B ITPRID2 PIGM KMT2C WNT7A PLA2G3 GPD2 L2HGDH PIPOX ZFP36L2 DHRS1 TMED1 LRCH3 FLOT2 VHL RGS20 TMPRSS7 CENATAC MAVS SFXN2 ACSF2 PAQR4 ADK PLA2G5 NADK SCG3 ANKRD9 CD44 BMPR1A ELOVL2 MTMR11 FZD10 SLC6A9 PROCA1 LHCGR ID3 TMEM82 PGGHG MYH15 RUFY4 ZBTB20 PSD2 NAT2 SP6 JUN TRIM9 FAM171B DNAJC25 MICALL2 FAM20A SEMA3B CDH2 ATF7 GLDC SREBF1 ZNRF3 FBP2 TRH GCDH SEPTIN11 ACOT2

Column: 13024_2023_638_MOESM1_ESM.xlsx-8_Cell_Type_Marker_List-Unnamed_1
Genes (1359): PDCD1 LSM5 CD14 TFEC C2 CSF2 GAS6 ZNFX1 RBM34 ARHGAP19 CHST12 TMEM52 LCN2 LCP1 SLC66A1 ABHD15 FMNL3 MAP3K14 PIK3C2A IGSF6 ZNF705A B4GALNT1 STARD3 TMEM219 CMTM3 PLEKHO1 CLEC4M PES1 VPS18 CLEC6A COL27A1 GPR34 TLR3 APOC2 MS4A7 ZFPM1 SNX8 TCAP TICAM1 HLA-DRA NCF2 RAB39A PILRA PUS10 ARHGDIA ARFGEF2 MPI NPL AKR1B1 OLFM4 IL1RN ADAP2 ADAM33 ID2 IL16 TAPBPL PTPN6 TLR9 PALD1 RHOG KCNA7 LRRC3 CLCF1 STX11 ARRB1 CD63 SPIC MAPK13 MCOLN2 RENBP CYFIP1 S100A8 EEF2K CD3D KLHL38 TREX1 LAT EHD4 TSPAN33 FCGR1A ABCA1 RABEP2 SPG21 CYB561A3 SPHK2 CTSC RNASE10 B3GALT4 NEURL3 ZC3H6 MLEC FAM110A FBLIM1 GBGT1 OASL AUP1 GPR137B SRXN1 LILRB3 SQOR TNIP2 PPP6R1 OSGIN1 LY86 METRNL NCKAP1L CSTA KCNAB1 NAT9 RNPEP IL2RB DHDH CHST7 USP25 SLAMF8 CYSLTR1 CD300C PLXDC1 NFKB2 RASD2 POU2F2 ANKS6 TLR8 AP5Z1 PAOX ZFP36 UBC CYP4F2 PRPS1L1 TIFAB CLEC5A IDUA PPP1R3B CEBPA TOP3A ALDH3B1 NAIP PYROXD2 ARAP3 ARSB B4GALT1 SLCO4A1 ERP29 ADCY7 NAGPA RNASET2 FOXP4 DOCK8 CPN1 GPNMB DUSP29 SLC39A1 SKAP2 APOBR HPGD LAMP2 NBEAL2 CLCN5 LILRA5 ANKRD44 PLCG2 JUND SMARCD2 CD180 ADA NCF1 NAT1 CXCR3 MMP19 TRIM47 CSF1 SORD OTULINL IL21R IL36R CALHM6 TRMT2A HCLS1 BCL2A1 CRADD LRWD1 CASP1 CYB5R1 LYVE1 NRROS ZFYVE26 GPATCH3 BANK1 MTR TRPV2 CACUL1 ZBTB32 RELA SMAD3 LTB4R H6PD EGR1 BLVRB NUP62 COLGALT1 ZNF513 PARVG ATP2A3 AMDHD2 CASS4 HMOX1 M1AP HPS4 IL27 RAPSN LGALS3BP SIGLEC1 SLFN13 RGS10 APAF1 FKBP5 DHX58 APOBEC2 EFR3A NCKAP5L SERINC3 SPNS3 SLC11A2 CD86 PIP4K2A RGS1 MYADML2 RP2 EBI3 S100A9 PSAP NT5E SPN HSPB3 TUBA4A BATF SIAE HTATIP2 LGMN LEFTY1 LTC4S LACC1 CTLA4 CD300LB MYO1C HLA-DOA CLN3 FPR1 RAB43 CCL3L3 CA13 CD200R1 FGR TUBB6 TXNRD1 TGIF2 CSF1R MS4A6A NCOA3 SNTA1 CLEC10A ACOX3 RTN4RL1 RRAGA ALDH16A1 SLMAP ELMO1 SPATA13 CNPY3 PGGT1B NTPCR GLS PHF23 C3AR1 CAPN1 FNDC7 GAL3ST4 SLC16A10 ABI3 SERPINF1 PMP22 RAB27A IFI16 MGAT1 TIMD4 CFH TMEM179B ATP13A2 NEK6 GCNT1 LRCH4 MYO1F PPP1R15A ASGR2 TGFB1 IRF8 GNPDA1 TSLP CCR2 PCTP MLPH CIB1 SBNO2 LITAF SAP30 MAPKAPK2 CTBS SLC2A5 KLHDC8B TRAF2 GMIP RRAGC CD7 PTAFR ARHGAP17 ATP6V1F CRY1 RELB TNFSF14 HDC MYD88 GABRD TNF P2RY6 NDST2 FUCA1 ALOX5 ISCU FCGR2B JAK3 F13A1 UNC13D ZYX PIM1 ARPC4 RAB8B C1RL ILDR1 MEF2C IFI30 P2RY2 CD4 CMTM7 RNASE4 CDCA4 C1QB ENTPD1 VPS37B PLEK UBE2G2 PKN1 SLC39A4 VWA5A CCR1 ACCS UBA7 PLSCR3 RAB11FIP5 TRIM21 CCL22 NAGLU CILP2 ASB10 PDXK CCR3 MTHFS KHK SLC15A4 ESR1 NLRP1 IRAK2 FLCN SLC43A1 SNX17 ARAP1 HPS6 CTNS EML3 SH3PXD2A DEPDC7 INPP5D IL33R C5AR1 NOP2 SCAMP2 COMT WAS FAM3A GGA2 CORO2A AKNA CXCL10 LRP5 EVI2B IL4I1 CD5 IFNGR1 HPRT1 RAB3IL1 TGFBR1 RNF166 HRH2 LDLRAD4 TPM3 CD68 LILRB4 HPGDS GPR183 LPCAT2 PLXNB2 RPL3 CERT1 RNF213 FTL ACTRT3 XDH IL4R ICOSLG SPG11 RUFY1 CRYBA4 PLA2G15 PWWP2B ASL IER3 SLC2A9 SLC16A3 PLCL2 FIGNL2 GUCA1A KCNK6 ADAMTS16 NUPR1 WDFY2 SLC30A3 ACTB MAF RBM47 RIN3 SHKBP1 PLAC8 CFP DMXL1 TNFRSF1B HEATR5A ADGRG5 CD8B LGALS1 SERPINF2 MYO7A RASSF5 PDGFB SRSF6 SFT2D1 C19orf38 TNFSF13 RGS14 ZC3HAV1 PLAGL2 GPR18 TEP1 DYRK4 NFAM1 PLIN2 DENND4B FSCN1 GIMAP1-GIMAP5 VPREB3 TREML2 IL7R TRIM14 SLC2A8 SUSD3 PLOD3 SLC12A7 RAP2C ADAM15 TMEM120A QSOX1 SH3KBP1 ARHGDIB ZNF296 FCGR3A TNFRSF11A SPI1 HK3 CD48 WDR81 CYTIP ST14 OARD1 C3 RASAL3 SLC7A7 GPR84 TREML1 ITGAL MYH9 DPP7 RAB17 RRAD IFI35 HGSNAT ST3GAL2 DUSP2 LAPTM5 OPHN1 JADE2 ASCC1 PRKCD RNASE12 MBNL1 NLRP3 MGAT2 CASP4 GALM RHBDF2 KLHL36 XIRP1 MFSD11 FBRS GBA1 SP140 CTSD PGPEP1 GALK2 ITPRIPL1 CD84 LCP2 DTNBP1 MRC1 BMP2K LIPA GALNT12 VIPR1 NKG7 GSG1 ACOD1 SLAMF6 SOAT2 NLRC4 OSGEP CD6 TMT1A TRAPPC14 MYO18B P2RX1 RAB32 CDT1 CD22 CERK FCER1G SNX5 OR5V1 NUMB ARHGAP30 MXRA8 P2RY12 SNN TBC1D13 MAP2K3 AP3B1 CDH23 IL17RA DGKD PSMB8 STING1 EDEM1 FCGRT TGFBRAP1 ADGRE1 ACADS STXBP2 BCO2 G3BP1 DUSP5 TAP1 SLC36A2 GP9 PLA2G4D NRAP ENGASE C19orf53 RPL30 BLNK C1QA DOK2 STAT1 DDX31 DYRK2 NMT1 SLC44A2 CTSZ TNNI2 SIGLEC10 CST3 GMPR FAM167B CTDNEP1 DOCK2 STK40 CLEC4E AFP ZNF385A TMEM106A CD53 SMCR8 SNX2 CCDC86 NUAK2 S1PR4 CCL17 LRRC75A MPEG1 EIF4EBP1 TRAF3IP3 CDK6 SLC5A10 CAMK1 PMEPA1 TSPAN8 MYL2 SLC38A10 TLR5 SLC25A10 SHC1 PTK2B ABCA9 SIGLEC9 APBB1IP TLR7 TENT5B PPT2 TGIF1 CAPZA1 SH3BP2 SUMO3 GPR35 TAOK3 SLC7A8 CNDP2 CD79A LBX1 SH2B2 DNASE2 TNFAIP3 CCDC93 CSF3R ARMC7 BLOC1S5 BCL3 F11R LACTB2 CAPN3 HLA-E HEXB CAMP ZC3H12A SPHK1 CCL13 ACSL5 PHF11 GATM DNAJC13 ABHD12 TPST2 SYNGR2 TBC1D10A MYOM1 CMTM6 GPAT2 HPN TRPV4 B4GALT5 TBXAS1 DTX4 MPO PON3 PLXDC2 UCP2 SPCS3 PLAU TAPBP EID3 LRRK1 ARHGAP27 PTPN18 RUNX3 FRRS1 CD99L2 NECAP2 COX6A2 P2RX4 BID GPX1 C5AR2 HSF2BP EPSTI1 TMEM221 KCND1 CCDC186 TAP2 STAT6 MAP1S WWP2 GDF15 NHP2 PUS1 ETV3 HSD17B1 PTGS1 ABCC3 LIF HMGA1 THEMIS2 MAN1C1 RAB20 KCNN4 BCOR TBC1D22A EPDR1 OLFML3 FAM78A SNX20 SRSF9 CREG1 BMF SRD5A3 SRGAP2 LPAR5 IKZF1 ITGAM CCDC22 PLBD1 ZNF691 PTPN7 CARD11 RPS6KA1 PYCARD GNA15 AKAP10 PNPLA7 DOK1 TSPAN32 TPP1 ENO3 GLA PTPRJ PLEKHM2 GUSB MYBPH DGKZ LPCAT3 CCR5 CD72 GGH OAF BIN2 TBC1D2B PLD4 ANG PFN1 ZSWIM4 HERPUD1 E2F2 RASSF4 VAV1 TGM2 GRN ATF3 STK10 CCL2 HLA-DQA1 TNFRSF1A LDB1 ERAP1 PLA2G2D UMPS ARHGAP22 UAP1L1 SERPINB6 NFYA AP1B1 TTC7A HLA-A GLUL TREM1 ARHGAP25 SGPL1 CXCL3 TCN2 CTSS UBASH3B KRT31 C1QC MOB1A DENND1C B2M PF4 TATDN2 TRIM65 MSR1 PPCDC SNX9 AIM2 DNTTIP1 MKNK1 SERPINB8 SLAMF9 USP35 SLC10A6 HS6ST1 RPS6KA4 HLA-DMB PILRB ALOX5AP HEXA MATK SLC38A7 PYGL PDE3B SIPA1 TTC39B CTSV EVL GANC SLC15A3 LGALS3 PHKA2 RXRB CLEC4A CYBA RNASE2 ABHD14B TLCD2 FBXW4 ITGB2 CYTH4 FCRL1 ARMC5 PXN PECR SAG RGS2 SLC43A2 HLA-DOB CCDC88B GPR65 TOR4A INTS6L FPR2 CD163 NAAA CCR7 SACK1G SERPINE1 PLCB2 ALKBH3 PIK3CG SLA CYBB DQX1 SH2B3 ITPR3 NRBF2 CCL24 ITGAX PTGDS MMP12 LIMD2 CEP250 CD19 ARL4C CTSF PTPN1 ASPH ARG1 SDC4 SMAP2 UGT1A10 BIN1 DUOXA1 HLA-DRB5 CAP1 LASP1 CORO1A TNFAIP2 PTGER1 LTB TRIB1 DOK3 IL1B NAB2 NHLRC3 CHMP1B RAC2 BRI3 ABCD1 LSM10 TUBB1 SH3BP1 PRPS2 ARL11 POR MMP9 NME4 NPC2 EPN1 ERMAP CD164 GRB2 PACC1 GOLM1 BTG2 IRAG2 F9 PNP TIFA CRYBB1 KLRD1 QPRT FCGR2A VAV2 MAPKAPK3 PTPRCAP EPX EVA1A CCRL2 TNFRSF17 SMPDL3B RHOH COL6A3 PSMB9 BTK IRF1 PIK3AP1 LFNG TSPAN14 CSK SLCO2B1 HP RNH1 ADAM8 TRPM2 ARPC1B CH25H SUN2 DVL2 MYO1G IL6R FEZ2 CXCL16 TMEM202 CLEC12A ARID3B PRAG1 CYBC1 VASP LRRC25 SLC38A12 TMEM86A CYRIB CD2 FADD SLC16A6 AP1G2 LYN RNASE6 TRPM4 AP5B1 DUSP1 CSF2RB CLTA RBM38 PSD4 SLC61A1 CRYL1 GALT MYMK MLLT6 LBX2 NEK7 HCAR2 ITGB5 PACSIN2 TMCO4 MTHFR STAMBPL1 ZC3H10 HS1BP3 GALNS ZNF710 ALOX15 DNM2 RILPL1 MED11 LY9 PNPO NFATC1 PHLDB3 TLN1 LSP1 TGFBI CD300A GCN1 TLR2 CEACAM1 CD83 LGALS9B MGMT RAB35 LPXN LIMK1 LAT2 CDS1 LTF XCR1 FHL3 SH3TC1 ARRB2 MRGPRX3 MYBPC3 HFE ARHGAP9 PLA2G4A GBP7 GMFG CCR6 ARHGAP45 LAIR1 BTG1 CLEC7A HTRA2 ZMYND15 PRG2 AOAH EDEM2 MKNK2 P2RX7 ORAI3 TWF2 KCTD12 KCNK12 TPD52 ADGRB1 PLEKHO2 PTGR1 HEBP1 TMEM185B ORAI1 SLC17A9 HCST FCMR MVP OSM NEU1 RCSD1 GDPGP1 IL10RA AS3MT TMEM119 COMTD1 HK2 TLR6 SFT2D2 SLC29A1 APOBEC3B ADORA3 RGS19 SLC9A9 OTULIN PTBP3 MANBA IL1A AGA FES SELPLG SPP1 PTGER4 CLN8 BCL2L1 TK2 CD101 HPSE GAB2 PTS PLD3 CTSE OTUD1 AAGAB RAD9A GSDMD RCAN1 TFE3 MOV10 TIPE2 CD300LD RINL TSLIG1 TREM2 SASH3 ST6GALNAC4 PIK3CD NINJ1 CD80 NUAK1 ZNF697 SGSH TLE3 WASF2 CTSH ISG15 ICAM1 TCIRG1 CACNA1S FYB1 CALHM2 PTPRC VRK2 CTSA RXRA EGR2 RPL10 IL1R2 IRF5 CST7 EMP3 PDLIM4 TYROBP HCK MAN2B1 BATF3 PHYHD1 IFNGR2 PPRC1 VAMP8 SP110 TRAF5 CD300LF ITPKC GPR157 DNASE1L3 EFHD2 PEPD SAMHD1 KIF15 ATP5F1C NFKBIE MYC PIK3R5 REL MOB3C NFE2 NEURL1 COTL1 SLAMF1 PIGV SAT1 SALL1 STAT5B SOX15 CLEC4D GADD45B MROH1 GRAMD1A NAPSA PSMB10 ARMC3 NFKB1 LYL1 LY6D IP6K3 DNAJC1 ARHGAP39 BAZ1A P2RY13 ARL5C ARHGEF6 GNGT2 ZFHX3 TGM1 SYK IER5 B3GNT8 VPS26A SPIB BIK GLIPR1 WDFY4 PARP14 LIPH STYXL2 GGT5 NOD2 MLXIPL SHB SLC35A3 LRRFIP1 ELF4 COMP CPQ PLOD1 SLC25A45 CEBPB CKM ASCL2 MYLIP P3H2 GIT2 TNFRSF14 TAGAP EGR3 MSN ARHGAP4 GPR132 DGLUCY BLVRA FURIN TOR3A HSPA1L TK1 GPSM3 FNIP2 LAG3 GRK2 CD3E CYP4V2 IRAK4 CD37 SGK1 FOLR2 MSH5 SLC29A3 SLC36A1 SNX29 AGPAT2 ANXA4 NAGA SLC10A3 MOGS NFKBIZ YKT6 PPT1 RILPL2 BCAT2 CXCR5 ARPC5 PFKFB3 LDHB MAN2B2 HSPA1A TNFSF18 TENT5C CCDC97 CCL5 GNS CD79B ASB2 TRADD OAS2 RUNX1 STK11IP HLTF BLTP3A STAB1 CSTB CX3CR1 HVCN1 LGALS8 ALB TMEM63A CRIP1 TNFRSF13B TXNIP ZNF703 DHRS3 RPL19 CMKLR1 UNC93B1 JDP2 N4BP2L1 LRCH1 CLIC1 NFKBIB LYZ ARID3A SIGLEC8 RASA4 WDR55 RNASEL SYNGR1 SHMT1 DNAJB13 NAGK RIPK3 TLR1 KDM6B SIRPA ITGAE SLC11A1 CTSB AIF1 LRRC39 CABLES1 HAVCR2 SLC46A1 ROGDI EHD1 PMM2 RNF19B WNT11 IFNB1 INPP4B CLN5 JUNB SLC37A2 SCLY ENPP4 IDH2 DHX34 TBC1D10C ICOS APOBEC1 SLC35H1 CARD9 RNF114 CD74 OSBPL11 SCPEP1 NFATC2 DAGLB DCXR NFKBID MAPK14 ARGLU1 COMMD5 MNT SKI IRF4 IL12B RHOB SRRD NCF4 TNS4 CCL4 KLRB1 FERMT3 ITGB3 ANGPTL7 FGD2 MAFB SOCS3 HAAO RPTOR STXBP5 TICAM2 STAT2 IL10 ADRB2

Column: 13024_2023_638_MOESM1_ESM.xlsx-8_Cell_Type_Marker_List-Unnamed_2
Genes (1492): FRMPD4 MICAL2 PREPL CELF5 CCDC85C NCAPG ALKBH8 CABP7 ANKRD42 PCGF2 CHRM5 PGM2L1 PCDHA5 TMEM35A KDM5B SSBP3 SCMH1 NRG3 SMPD3 PPP1R1B RTL9 CNFN RAMP3 JPH4 MAST1 HEXIM2 NXPH2 CASTOR2 INSL5 DRD1 CACNA1B RYR2 SSTR4 SLC2A13 PNCK CALB1 CBX6 EHMT1 BOD1 GFRA4 PROKR2 FSTL4 RIMBP2 CDKN1B KCNC2 NRIP3 HELLS THSD7A NREP BCL11B PLCH2 SLIT1 CNST SYNGR3 PRLHR B3GALT2 CD274 UTP3 PCP4 EIF4ENIF1 NBEA CACNB3 KIF11 CHRNA7 NSF PANX2 B4GALT6 RAB3C TRPC7 NAP1L3 CELF3 SLC37A1 GPC1 CERS6 PGBD5 RIMS3 TCF4 MOAP1 ZNF362 SLC17A8 FSIP1 ADARB2 SETD2 SUSD2 LY6H CHRNB4 CIB2 HOOK2 CELSR2 ST8SIA5 WDR74 SLC35D3 MYO9A YPEL4 SULT4A1 NASP SVOP MGAT5 SENP3 MAML3 MND1 EBF2 RHOF CAAP1 SUGP2 GPR88 NSD3 MCTP1 ASB3 CHN1 GIPR CGGBP1 NPPC CHAT PFDN1 CACNB4 GRM1 VWCE DGKE ARHGAP36 TUBG2 GLRA3 KAZALD1 GDAP1 COCH SLC17A6 RTL1 LSM11 PCDHA6 KRT73 TIMELESS TMEM114 EPHA10 SEMA6C FRMPD3 RBMS3 PENK SGTB PIK3C2G SV2B FAM163B PLEKHA5 KIF5C KIF21B CCDC177 CDH18 PKIB PCSK1 ANGPT1 AGTR2 AHI1 ANKRD34A MMP11 PGR MARCHF4 TRRAP OLFM1 GPR52 CD2BP2 RAI1 ACKR1 RAI2 GRM7 CILP GSC SLC7A4 FNDC3B ZNF667 CPNE9 CALN1 ARK2C AURKB SLC9A6 NTS ANKRD45 MROH7 LHX9 NPFFR1 MSL1 RASGRP2 CLSTN1 MARCHF11 LIMK2 RBFOX2 SLC18A2 MESP1 UPK3A SOX4 RHBDL1 GUCY1A2 LONRF2 MAP9 SCX RSPO1 DAXX PFDN6 ARMC2 EFNA5 EFCAB6 NT5C1A PRDM8 RAB3D GNL3L PLA2G4E CBX2 INPP5F CCDC120 ACSL4 NDUFA1 YDJC PDXP LMTK3 LHX8 CSTF2T TLK2 CORT CCL27 DNAJB6 KLHL29 SLC25A22 CHSY3 CHODL DISP2 DCK SLC66A3 SPOCK1 HCN1 CNGA3 TLCD3B VEZF1 NELL1 RBM15B CADM3 RALGPS2 TRAPPC6B CLDN3 DLG3 SIPA1L3 NEFH PRPS1 RADIL ZBTB12 IGF2R P2RX5 TWSG1 PLXNA2 KCNS2 CAMSAP1 NEUROD1 CRHBP NXPH3 PALM3 SYNGAP1 GDF5 SLIT3 CHD7 AMIGO1 PRKACB KDM2B MAD2L1 ZMYM2 RUFY3 RTN4RL2 NNAT PROX1 SPHKAP SYN3 PELI3 PTCHD1 TRIM66 VIP CALB2 PACSIN1 TTL CNTNAP1 AKAP8L FAM171A2 CHD5 CACNA2D2 GABRA1 TAS1R1 CHRM3 GREB1L PHF8 DNER NSG2 OPRD1 IL12A BRD3 SSH2 TRPC3 STMN1 PCDHA4 TSPAN11 ZNF804B NR2F2 INSM2 DAB2IP CRABP2 KIFC1 DACH1 UBFD1 MAP6 FAM43B TULP1 COL19A1 STX1A HCN4 CACNA1I POU4F1 DLX1 INSYN2A VSTM2A ECEL1 CPEB3 CKMT1B RASGEF1C SBSN RGS7BP PAK3 WDR47 OLFM3 PPFIA2 ADCYAP1 CIRBP NHLH2 NUP35 GLB1L2 PSME4 LHFPL5 CABYR CEP112 TLE5 EPHA3 NRSN2 KCNH7 PLG PRPH RASSF6 CPNE5 KCNG1 GPR139 SYT6 GLCE EEF1A2 SLC18A3 EML5 NMBR CD200 ELAVL4 MBLAC2 ASS1 BRSK2 KIT SNAP91 NCK2 SEMA4G FAM78B TEX30 DNAJC27 RAPGEFL1 DLGAP2 PAQR9 ATL1 UNC5A TRHDE GRIN2D GNG3 FLYWCH2 MAP3K4 OCIAD2 SLC22A15 AGTPBP1 NKX2-1 CYP4B1 KIF22 EIF2AK3 GREM2 HDX PAK6 DOC2B MAL2 CRHR2 DNAJC6 TUBB2A DUSP4 ZNF575 SEZ6 COL23A1 SYT1 CIDEA LY6G6C KCNQ2 VWC2L GCGR TMEM59L TUBB2B HRH3 PRKCG UTP23 SCML4 CPNE4 FNBP4 SOBP FKBP11 SPTBN4 MGAT4C HMG20A KCNJ11 EOMES MYH8 CNIH2 MCHR1 TMPRSS2 SARM1 BAZ2B MAPK9 ARX ERO1B SLC7A14 TUSC3 NUMBL VAX1 STX1B KCNJ3 RELN CLRN1 EBF3 IGF1 ST7 UPP2 PEG3 LRRN4CL ZBTB18 GARNL3 RUSC1 TENM1 MAP3K9 SLC2A3 CAMTA1 KDM4B CACNA2D3 QSER1 PCDH17 RAB26 KCNJ5 SHANK2 DCAF1 SCRT2 GRPR SPRYD3 DEPTOR RNF152 HOOK1 GPRIN3 KCNB2 SRRM4 NOVA2 MADD CCBE1 MAP3K15 ZFP37 DOC2A PARP6 POLA1 NXNL2 GARIN5A GNAQ RAB9B SIPA1L1 CDH4 GTF2E1 RBM4 BRD8 EP400 FOXO6 NT5DC3 KCNIP4 EPC2 ENO2 ABRACL TTC34 DCX TBR1 RNF114 ATP2B2 NEUROD6 SEPTIN3 DNMT3A CBX4 LAMA3 POGZ EMSY TCAF1 KLHL1 ANKRD55 GPR22 CNTN3 GPRIN1 GPR83 ZNF704 SP9 NDRG4 CRH PTPRN2 CEND1 KLHDC8A PLCXD3 SAMD14 CACNG5 SYT5 STMN3 DLX2 MGST3 BRD7 CYB561 ATN1 KLC2 FOXK2 RAB3A TRIM33 CDH12 EMC9 PCDHA2 NRN1 ZNF536 BHLHE22 WIZ ANKRD35 PCDHAC2 MINPP1 DIRAS1 CARMIL2 TET3 SNAP25 ATP6V1G2 FAT2 SLC12A5 PRRC2B MAPT ZBTB16 ABTB3 FBXO41 TMEM150C HCRTR2 CLVS1 CPNE7 URB1 AFAP1 PCDHA13 CHGB BEX1 CDK13 FASTKD5 LONRF1 STRBP ZIC1 PALM2AKAP2 FAM8A1 SMG8 EPHB2 SYP HTR7 SMARCAL1 CEP120 IQCB1 TIAM2 DPYSL3 CEP170B PCBP3 ZNF609 ATP1A3 BRSK1 LYPD6B RNF39 GLE1 PRKRIP1 TRO INCENP ATP2B1 STK32C VWC2 MYO5B B3GNT4 CALY GLRA2 USP11 ING1 CYGB GJD2 SBK1 PHF20L1 NSD1 RETN SLCO5A1 AJAP1 TRIM17 BSN COL25A1 SCN2B SHISAL2B ABLIM3 TTC22 TCEAL7 RNFT2 SLC10A4 ARID1B ADNP DLG2 B4GALNT4 BRD2 RAB3B ELMOD1 IRX2 ADCY8 SERPINC1 SPIN1 ZNF644 ENOX1 SLC27A2 BICDL1 SSTR2 RCAN2 MPPED2 KCNS1 DIABLO MAP7D2 RGMB HPCA DZANK1 GRID2IP XKR4 DGKK ELF2 MLF1 GPR6 PIDD1 ADAMTS17 PRKCE ARMCX1 ARHGDIG CDK2AP1 TERF2IP STX19 GNAZ TUBA8 SHTN1 VSNL1 FIBCD1 CDKL1 CTCF SPINT2 TCERG1L PQBP1 RAC3 DACT1 SYT4 KCTD16 NECAB1 KCNG3 DLX5 CTIF RPP25 SCN4B SLC24A3 MTUS2 RASSF7 CLSTN3 ANKHD1 BEGAIN KCNC1 DMRTA2 PCDHGC4 MLLT11 LRFN5 RNF214 SCRT1 SYT10 CCDC116 GPSM1 AFF3 ACHE POLR2D RFX1 CGN MTSS1 BCL9 LHX1 ATF2 FXYD7 KLHL34 FIBIN MDGA1 CDH8 MESP2 ZIC2 INSRR RSPH4A IL1RAPL2 POMGNT2 CYP4X1 EPHB6 ZMAT4 ALLC YWHAG PTH2R GAP43 HFM1 YBX2 ADRA2C SLC9B2 KIFC2 MET FOXG1 LGALS7 INHA UBQLN2 RBFOX1 MICU3 CNRIP1 SEMA3A DNAH1 HTR1F LEFTY2 ZNF280D DBNDD1 DYNC1I1 OGT PLCZ1 GPR135 KLHL12 OPRM1 MEI4 CNTNAP5 SERPINI1 LRRC26 PNOC HOMER2 MMP24 CXCL12 CCNF UFSP1 NNMT KLHL14 OSCAR PDZD7 PATZ1 AMMECR1L VASH2 ZIC4 APBA1 NPTX1 PLPPR4 C1QTNF12 CA10 BAIAP2L2 LANCL2 DPYSL5 SRGAP3 FLRT3 PDZD2 KCTD8 SNX10 ARHGAP44 CASP3 NDN SLC6A7 ACTL6B CAMK2N2 RXFP1 CNNM1 FAM185A SPEN PRRT2 CNKSR2 SNX21 PITPNM2 KISS1R MCUB GABRB2 VWA5B2 TM4SF5 NDST4 SLC5A7 CPEB1 CASZ1 RAB11FIP4 PHF14 EPHA6 PAK5 KSR1 KLF8 RAMAC GRIP2 TDRD6 TMEM210 WIPF3 BASP1 LUC7L TMEM63C GABRG2 SERTAD4 NT5DC2 PIWIL2 MTFP1 ROBO2 RTN1 BPIFA1 ADAMTS15 TMEM145 THSD7B SST NSRP1 ZDHHC22 KIF4A BAG4 NR1H4 TRIM46 TTBK2 SAMD3 PBRM1 TERF2 SERP2 UBE2V2 DGKG FANK1 KCNA4 ALOXE3 ISL1 MORC2 TMEM130 HS6ST3 LHFPL4 CNTNAP2 CDK5R2 KMT2B SV2C SLC6A15 PGF GALR1 UNC13A IGF2BP2 APC2 TEKT2 VAMP2 L3MBTL4 CMSS1 SCN5A TDRD3 TASP1 GRAMD1B SGIP1 PRMT8 SH3GL2 ZFPM2 GDA TP73 SLC38A1 MYL6B INPP5J SHANK1 WDR6 SLC35E1 KCNT1 COX7A1 CLVS2 LHX6 FAT3 PCDHA1 VGF TUBB3 NAP1L2 SP8 CCDC6 CGREF1 CCDC184 LRRC3B ZNF148 SNCA CACNB2 MRAP2 SLC32A1 KCNH4 NCOA2 WIF1 OSBPL5 PLEKHA7 RGS17 MEX3D ZFP62 DCLK3 GAD1 SH3RF3 TNRC6C UBQLN1 RCOR2 SYNE2 PPM1D PAPPA2 CHRM4 GEMIN7 NRDE2 WHRN CASD1 HYLS1 ZCCHC12 ARID2 FOXJ3 LRCH2 NMRK2 STAU2 PGRMC1 KCNMB2 BAIAP3 MAGEL2 AUTS2 SYN1 KIF17 FKBP1B JAKMIP1 JPT1 FBXL19 CDON IGSF3 HS3ST6 GCA BCL7A PSD RALYL RNPC3 GALR2 USP48 MAGEE1 TACR1 TSC22D2 ZC2HC1A PRKAR1B HS3ST5 SYT3 PDZD4 NTRK1 GRM8 CBLN1 CEACAM16 RGS4 ARL13B SLC35F4 GPR27 REM2 NANOS2 ZFR2 MIA ZBTB8B CYP2S1 PLCXD2 SYN2 TUFT1 KSR2 CBLN4 DPH7 MARK1 ISOC1 CITED2 BCL11A NPY1R FKBP3 BEND6 TFAP2D GPR21 WSCD2 ZNF423 TMEM169 DLX6 RIT2 PCDHA3 NOA1 RBM4B CDHR1 ZFP92 CENPC TRNP1 GRM2 OPN3 CX3CL1 GLIS1 SDR39U1 HIRIP3 CHCHD10 PBX1 MAP4K3 ARMCX5 EFHC2 PBX3 SLC27A3 SEZ6L2 FAM120B UBE2C L1CAM GXYLT2 SLC38A4 DSG1 SEPTIN6 NDUFAF6 CIT PRTN3 DIRAS2 CEP104 PIP5KL1 SDSL TENM4 BRD1 CBX7 ZSCAN21 SYT7 HTR3A CNTN5 ACTA1 HTR1D CCDC148 SSBP2 SIRT6 AGBL4 TRPV1 DMXL2 CCDC71L CDH7 MAPK8IP2 SIN3B STXBP1 NANOS1 SLFN13 NTSR1 LPCAT4 MED14 POLA2 SGSM1 EXOSC4 CXXC4 ARID4B CAMK2A SLC25A27 RNASEH2B PRKAR2B GPR101 AVP TCF20 SAP130 EZH2 SMS DSP MED10 ZNF668 KCNIP2 GABRG3 CCDC152 ERI1 PPARGC1B MAB21L1 CC2D1A SMG7 KCNK9 FOXO3 EPHA8 KLF12 SUGP1 ARG2 UBE2QL1 BMP5 NPNT NFIB GALNTL6 FAM89B GAD2 PHC1 TANC2 NYX NEGR1 CPLX2 CARMIL3 CDC40 HTR1A AHDC1 GPR12 DAPK1 CRABP1 ATG9B IPCEF1 SYNPR SUDS3 NEUROD2 SNTG2 ELAVL2 PDCD1LG2 KDM4A MAP3K12 TSPYL4 HCN3 TECTA TEX15 H1-10 CASP2 CHAC1 ZNF292 MAB21L3 RTN4R WNT2 ANO5 GABRA5 USP29 FUT7 GRIN2A DNM1 NPY2R CIP2A C2CD2L LGI2 CHAF1B GDAP1L1 RAB6B VKORC1L1 LMX1A PDP1 MYT1L AKR1B10 RIMS4 SNX16 GPR149 MST1R NPY ZNF711 EPB41L4B ENTREP3 HAUS3 SLC6A17 TRPC6 TBC1D7 ADGRL1 RCAN3 CHRNA3 SMARCD3 NPAS4 ERC2 FAM117B PHC3 EPM2AIP1 USP28 TBX6 PIAS2 ZNF385B XKR7 LHFPL1 BLTP1 TAC3 NIPSNAP1 MUC6 SCG2 SYT2 TMEM132A ST8SIA3 ZMYM3 ISLR2 OPRK1 ZNF804A PLA2G4F TRIM67 USP22 TIPE3 ARFRP1 GSE1 CTXN2 KHDC4 ADAMTS14 TP53I11 LRIG3 TRANK1 MME LRRC24 RABIF SLC24A2 RUNX1T1 PWWP3A CDKL2 IFT56 NEB GPR151 GADL1 LMNA CDKL4 SIDT1 KDM5A CCK ADPRHL1 FBXL16 CALCB CPLX1 LSM14B PITPNM3 SH3YL1 TRPC5 AP3B2 FBXL2 SPATA2L SUV39H2 SYT17 GPR173 CLCN1 SPDEF TOP2A MN1 PIAS4 SATB2 SYNDIG1L RUNDC3B OXTR PIP4K2B RPS19BP1 PDE4A SCN3B DRD5 RELL2 SHISA6 UNC119 SOX11 TMEM200A PEG10 MKRN3 DCP1A THBS2 RFX3 YPEL1 INA RAB11FIP2 GALNT9 ZNF143 YRDC ZNF821 COL24A1 TRPC4 PLPPR3 CNTNAP3 ARHGAP15 GRIN2B DMRT3 EPHA7 DRD2 IDS GBX2 GHSR PLCD3 SFXN3 CHAMP1 NTN5 TCP11 TMEM158 TTC9B ADAR IGFBPL1 INSM1 RASGEF1A EYA2 SNRPN SENP7 ZNF483 KRT79 SPC25 AP1AR NOSIP TACC3 LYRM7 CDH9 CHD3 PHF24 ARFGEF3 TFR2 UCHL1 CLK4 CAMK2B SCN9A CAMKV AARS2 RSPO2 KLHL33 CPNE6 MSTN ACR CACNA2D1 FAM131A KCNH1 STMN2 ANKRD24 CADPS2 GPR26 PPP3CB ST8SIA2 CHD8 SELENOV ENTPD3 FABP3 MEX3A PRR12 HTR2C L3MBTL1 CELSR3 NOL4 ZFP57 DKKL1 CADPS DNAJC9 TMEM91 SYT13 ANKRD34B ATAD5 GIPC2 IGSF9 ADGRG2 GDI1 HTR1B CELF4 MRGBP ADARB1 POPDC3 NPTXR IQSEC3 EMX2 DUSP14 SFSWAP TMPPE IRS1 ADCY1 ARMCX4 CDK5R1 CSNK1E PAXBP1 NXPH4 FCHSD1 GRIN1 MCTP2 GLOD5 ADGRA1 MAPK8 MKI67 CCSAP GPRASP1 FBXO30 FAM131C ASIC5 CCNT1 PDE4DIP FRAT1 CNR1 KMT2A CEP170 UNC5D MECP2 ZNF521 PPIF TMEM198 TH HECW1 DUSP8 SCUBE3 C1QTNF1 GOLGA7B DUT C11orf87 THY1 ZDBF2 RSPO3 NAPB ALKAL2 LINGO2 GNRH1 NTNG2 B3GALT1 CYP46A1 SNCB GPR61 CHRNB2 ZNRD2 NSG1 MPPED1 CSRNP2 SCAI CAMK4 ITGBL1 TTC39A XXYLT1 NDST3 FLYWCH1 ZWINT RND3 SAMD10 PCDHA7 FGF9 TRPV6 DHX57 CCDC73 PNMA2 BLCAP PHC2 ACBD7 RARB LIN28B SDK2 AMY2A NHLH1 PPP1R3F PHIP SUZ12 UPF2 ASGR1 UGGT2 CNTNAP4 EFNA3 GRIA1 RHOV MAP1B PCSK5 PLEK2 ABCA5 CCN3 DBN1 RGS8 BARHL2 CLSTN2 DMTN CNIH3 HSPA12A FGF13 GNG2 CD164L2 STAC USP9X AMER3 ITPKA MARCHF9 KCNQ5 RGS11 PPM1E RTBDN RASGRF2 SMARCA5 VSTM2L SIX3 CACNG3 ICA1L NEDD4L GDNF ZNF280C CACNA1A STK32B LPGAT1 TMEM178A PNMA1 VOPP1 GDPD1 NCS1 RIPK4 FMN1 SMPD4 KAT5 COL6A2 SYTL1 CBLN2 DCAF7 RIPOR2 C1QTNF4 SH2D7 CRMP1 NGFR EHMT2 ATP6V0A1 HAS3 ULK1 PRUNE2 NOS1 PRR36 PDE1A HDGFL3 NFIX ABCC8 PLIN5 ESRRG LHX5 ZCCHC18 ZPBP SS18L1 UBE2O BAZ1B LGI1 CACNG2 ISLR
